Gene lists read by software from the paper's tables and supplementary files (Rummagene). Names were converted to human gene symbols, whatever the organism studied; row order is not kept.

Genes (9): AIP, CXXC1, H3-3A, TRPC1, TRPC3, TRPC4, TRPC5, TRPC6, TRPC7
Column: v1.xml-TABLE_1-Unnamed_0; v1.xml-TABLE_2-Unnamed_0

Paper: PMC6791731
